Paper: PMC9406379
Source: Rummagene, which extracts columns of genes from supplementary tables. Genes are given as human symbols even where the study used another organism, and not in the table's order.

Column: cells-11-02510.nxml--Gene_Symbol
Genes (13): CCDC89 ID2 TRIB1 ERRFI1 DUSP10 EGR2 FOS RRAD FOSB GEM NR4A1 ATF3 CSRNP1
